Paper: PMC12459407
Gene lists read by software from the paper's tables and supplementary files (Rummagene). Names were converted to human gene symbols, whatever the organism studied; row order is not kept.

Column: sciadv.adu6998.nxml-Table_1-Protein; sciadv.adu6998.nxml-Table_2-Protein
Genes (7): ACSL3, CAV2, DGAT2, FAR1, GPAT4, HSD17B13, PLIN1
